Paper: PMC11724578
Gene lists read by software from the paper's tables and supplementary files (Rummagene). Names were converted to human gene symbols, whatever the organism studied; row order is not kept.

Column: 12951_2024_3055_MOESM1_ESM.docx-0-Primer_name
Genes (7): HMOX1, CYBB, MPO, IL6, GAPDH, HAVCR1, CCL2
